Source: Rummagene, which extracts columns of genes from supplementary tables. Genes are given as human symbols even where the study used another organism, and not in the table's order.

Genes (6): APC, BRAF, CTNNB1, KRAS, PIK3CA, TP53
Column: v1.xml-Table_3-GENE

Paper: PMC3353152
